Paper: PMC12605225 (part 3 of 6)
Gene lists read by software from the paper's tables and supplementary files (Rummagene). Names were converted to human gene symbols, whatever the organism studied; row order is not kept.

Column: mmc2.xlsx-Sheet1-Unnamed_44; mmc2.xlsx-Sheet5-Unnamed_2
Genes (948): COL6A5, POPDC1, HES5, SLC39A8, ITGA2, XG, CDH24, CBLN1, RS1, PCDHB8, CDHR2, MPZL3, FERMT3, IL1RAPL1, SDK2, HSPB1, EGFL7, PCDH7, CIROP, BMP5, PERP, ITGA11, SPN, PCDHGA12, DST, ROBO3, CCN4, SEMA4D, CD200, GP9, PKP2, PCDHGA9, TNFRSF12A, PARD3, MMRN2, MUC16, PCDHGC4, THEMIS2, CLDN18, FIBP, UMOD, PCDHB7, LAMB4, SHC1, JCAD, TRO, ITGB1BP1, EGFR, AXL, CD58, P2RY12, CDH7, MYBPC1, TMEM47, LRFN5, EFNB1, ITGB3BP, CLEC4A, ERBIN, PCDHGA6, FREM2, NECTIN2, PLPP3, MYOT, FLRT2, NRXN2, LAMA1, CFDP1, MYL9, ADGRE1, FGG, CD96, PCDHA4, EFNB2, PCDHB1, LRP6, CD4, VTN, VAMP3, CTNND1, APOA4, PARVB, PKP1, COMP, EFNA1, PVR, FAT1, ADAMTS9, FREM3, LEP, CCL5, ALCAM, ATP2A2, TENM2, TNC, CTNNA1, RADIL, LDB1, CLDN20, COL17A1, CDH8, CLDN3, FOLR1, ARHGEF7, PTPRF, EMP2, HEPACAM, BCL2, CTNNAL1, ICAM5, MEGF11, ADGRG1, JAML, CEACAM8, LRFN4, LRRC7, ITGA7, B4GALT1, SLITRK1, CTNNA2, CCR2, NCAN, CLDN15, ANGPTL3, OLFM4, CLDN12, COL6A1, ICOS, IGSF21, CHL1, LMLN, IHH, INPPL1, IGDCC4, MPZL2, ITGB7, ROBO4, PCDHA8, AJAP1, NINJ2, NINJ1, TENM4, PDIA2, NCAM1, LGALS3BP, NECTIN4, GLDN, VMP1, TMEM8B, NRCAM, ITGA2B, NLGN4X, IL2, MSLN, AMIGO1, S100A11, PTPN6, ACVR1, SLURP1, ADAM32, ITGA10, PCDHB12, FEZ1, PDGFRA, PLXNB3, SRGAP2, GP1BB, TNF, IBSP, SEMA5A, POSTN, ACTN3, DSC1, PNN, PKN2, IL1B, AATF, PDLIM5, PCDH12, MFAP4, BCAM, TGFB2, CLDN7, CD164, CYP1B1, LPP, ASTN2, ZFP36L1, CNTN6, FARP2, NLGN4Y, CLDN8, IGSF5, LAMA3, CNTN5, ISLR, CNTNAP5, CRB2, PCDHGB6, PCDH11X, DGCR2, SRPX2, CD93, STK10, APLP1, ADGRB1, BOC, SIGLEC10, CDHR5, SLC6A4, MPZ, PSEN1, FERMT1, OLR1, SERPINB8, RET, PCDH18, CDH2, PSG5, ICAM2, CDH16, CDH19, VCAM1, PCDHGA1, CAMSAP3, STAB1, PCDHA12, TRIM29, EMB, DPP4, PBXIP1, ADD2, MYO1G, FOLR3, COL16A1, CDH6, PDZD2, LPXN, PODXL2, PCDHGB5, CDH11, CD47, CCR3, SLAMF7, CORO2B, COL7A1, CNTN2, PCDH20, CHST4, OMG, ABL2, PKD1L1, ITGA9, PDLIM1, FREM1, COL14A1, ITGBL1, PCDHA9, ADAM9, PCDHB11, LRRC4, EMILIN1, ITGA6, NEO1, ATP1B2, EFNA5, CTNNB1, PPFIBP1, ROBO1, PTPRM, CELSR3, CNTNAP2, PTPRT, GP1BA, PCDHGA8, CNTN3, LGALS2, FGA, CCL4, LAMB2, CD6, PCDHB6, CPLANE2, CADM1, CDK5R1, S1PR1, SDK1, VSIG10L2, PARVG, PRPH2, DDR1, MMRN1, EZR, ASTL, NTM, DLG3, BCL6, EPHB3, ASTN1, VEZT, PODXL, RIC8A, CLDN4, CXADR, DLG5, SIGLEC8, EPHA2, NTN1, LYVE1, CCN2, PRICKLE1, CDH26, SPARCL1, COL6A6, GFUS, PPFIA2, DSG2, THSD1, SIGLEC14, PTK7, CD209, PCDHAC2, ADGRE5, DPT, MCAM, CD63, MOG, TOR1A, EPHA3, STAB2, ITGA8, RAC2, ANGPT1, TGFBI, TIMM10B, CCL11, STRC, LEF1, SPON2, ITGAD, THBS3, ADAMTS13, TNFAIP6, DSP, PKP3, PCDHB13, ZYX, PPFIA1, WHAMM, COL19A1, SYMPK, SPP1, RCC2, PCDHGA10, PCDHB3, ADAM22, FLOT2, LRG1, SLITRK2, DEFB118, ARHGAP6, S100B, COL3A1, RND3, HAPLN3, LAMC1, EPB41L5, TUBB1, LAMC2, EFS, NRXN3, CD226, ADAM17, CDK5, ROPN1B, PCDHA2, SRF, CNTN1, BMX, TNXB, PPP1CA, NECTIN3, DLG1, PGM5, CLDN10, ANXA2, APP, DAG1, ITGAM, PLEK, ROBO2, MYH10, TRIP6, BCR, KIT, CLDN24, DSC2, DCHS1, LAMA2, ECM2, CLDN2, ITGA1, CEACAM1, CORO1A, ANOS1, NLGN1, PRKD2, MEGF10, FAT4, FBN1, RAC1, NEDD9, CDHR3, AZGP1, KIF14, DSCAML1, DCC, SORBS1, BCAN, ATP4B, BAIAP2L1, CEACAM19, IGFBP7, AFDN, FPR2, LIMS2, HAPLN4, NTNG1, NID2, LAMC3, DSG1, BCAR1, CLDN22, CELSR1, HOXD3, MYBPC3, GRID2, ITGB1, RHOA, SRCIN1, PCDHGB3, SLC7A11, EPDR1, CTNNA3, CLDN11, RAB1A, RAB10, ARHGAP5, TGFB1I1, FGB, ADGRL1, PCDH11Y, SIGLEC12, TSC1, IGSF9B, FYB2, PCDHGA7, PCDHA13, ITGA5, PCDHGB4, EDIL3, LIMS1, PTPRK, COL28A1, ICAM1, MXRA8, NLGN2, SGCE, BLOC1S4, CD99, TSPAN32, SPACA4, ARF6, PSG2, ATP1B1, ACKR3, TPBG, CELSR2, MADCAM1, CLDN1, MFGE8, COL6A3, CLDN19, AJUBA, SYK, MKLN1, NUAK1, PCDHA3, GATA1, CADM4, STXBP1, LILRB2, CLCA2, TYRO3, TEK, MAG, PCDHB14, TJP1, LRRC4B, BRAF, COL8A2, CNTNAP1, FOLR2, WNT7B, RNASE10, RPSA2, ANTXR1, FLG2, FGL1, ADAM23, ADAM18, AMTN, CLEC4M, WNT3A, LRP5, TRPM7, GNE, EPHA1, NPHP1, PECAM1, NPHP4, PCDHA1, EPHB1, CEACAM5, HMCN1, CXCR3, ITGAX, CNTN4, CX3CR1, LY6D, NLGN3, PIP5K1C, F11R, JAM3, CHST10, CDHR4, PXDN, LRRN2, VCL, CCL2, PIK3CB, ICAM3, CLDN25, LGALS7, BAIAP2, VSIG10, LGALS4, MERTK, NFASC, BMP7, ROM1, LSAMP, OMD, PCDHGA2, GAS6, PEAK1, CNTNAP4, CD99L2, CADM2, CLECL1, FBLIM1, CDC42EP1, CSTA, FBLN5, PIK3CG, ANXA9, NTN4, CD44, PCDHGB2, IL1RAP, CASK, SLITRK3, FZD7, IZUMO1, SOX9, NPNT, SPOCK1, RGMB, CD40LG, MMP24, CDH12, GATA5, NECTIN1, CX3CL1, PRKX, CD2, NCAM2, UBASH3B, FAT2, CDH10, COL12A1, VCAN, CGREF1, HAPLN2, SSX2IP, COL6A2, SIGLEC11, ENG, NRP2, COL13A1, FNDC3A, AMBN, STXBP3, LAMA4, KLC1, COL18A1, CD72, SPECC1L, IL32, PKP4, SLAMF1, NPTN, PCDHGA3, LAMB1, ADAM2, CLDN34, FN1, MICALL2, SIRPG, FAP, KITLG, PSTPIP1, NEGR1, JUP, ABL1, OPCML, PCDHA7, PRKCE, CDH20, TTYH1, PCDHB9, LRFN3, SUSD5, DNAJB6, PCDHGB7, CD84, SLC23A2, DDR2, FER, PCDHB5, METAP1, PPIA, SELPLG, CUZD1, ACTB, AMIGO2, GRHL2, AMIGO3, CDH4, EPHA4, ACTN1, HAPLN1, CRB1, PCDH1, PTPRU, HAS1, CNN3, NRXN1, TENM1, TMIGD1, STXBP6, PCDH19, RHOD, PLXNB2, GOLPH3, REG3A, LRRC4C, CCN6, TENM3, TLN1, COL8A1, SPON1, SRC, ITGAV, PDIA3, CIB1, FLRT3, AP1AR, LAMB3, LGALS1, FOXF1, IZUMO1R, CD200R1, TMOD3, LY9, SIGLEC5, TGFBR2, ADAM8, ITGB6, AGGF1, CLDN14, EPHB4, ITGB5, GNAS, ZAP70, CDON, CCL21, PCDHB2, DLC1, SVEP1, PALLD, DAB1, CNTNAP3, CD177, CASS4, PCDHB16, CDH17, CD34, TNR, PCDHGC5, FLRT1, DLG4, CSRP1, THY1, PRKCA, TNN, PAK4, PTPRC, TESK2, COL15A1, CDH15, PRTG, LYPD3, ACTN2, CLDN17, CDH5, ADGRE2, MAGI1, ROCK1, VNN1, ITGAE, CD300A, PCDH9, CTTN, SIGLEC7, SCARF1, HMCN2, THBS4, L1CAM, MTSS1, IGSF11, CSF3R, CDH1, SCARF2, CRNN, DSG3, IGDCC3, FERMT2, EDA, KIFC3, PXN, AKIP1, PLXNC1, SIGLEC1, BCL2L11, STON1, PCDHGA11, HCK, ACTG1, SNED1, PTPRS, ITGB8, CDH3, KIRREL2, PCDH15, ACAN, NME2, APC, ARVCF, CADM3, PCDH8, TJP2, CCN5, CDH22, RIPOR2, FES, CLSTN2, MUC4, ATP2C1, THBS2, RHOB, PCDHB10, SSPN, APBA1, CLDN6, TLN2, IGSF9, CCN1, MYBPH, GPNMB, CDH13, GP5, COL4A3, PARVA, FZD4, NPHS1, CD36, ITGB2, RAP2B, PKHD1, ANXA1, IGFALS, PCDHGC3, PARD3B, SCRIB, SMAD6, COL4A6, CD151, PEAR1, CNTNAP3B, CRTAM, DGCR6, GCNT1, UNC5D, PSG11, TM9SF4, CTNND2, NEXN, PPARD, HBB, F2RL3, CD33, AGER, RELN, SELL, CEACAM6, CXCL12, CDH23, ADGRL3, CCN3, MYH9, CERCAM, SIRPA, PCDH10, OTOA, PDPN, CLSTN1, COL5A3, ITGAL, ICAM4, PCDH17, AMELX, SRPX, CD24, TNIP1, FAT3, KRT18, ITGA4, HES1, CDH9, FGFRL1, DSC3, MYL12A, TINAG, PCDHB4, PCDHAC1, PTK2B, CYFIP2, CDHR1, DSCAM, TECTA, ADGRV1, CLDN23, GPC4, ILK, MYBPC2, LAMA5, BGLAP, EXT1, FLNA, CLIC1, PCDHA10, ADAMTS12, THBS1, ADAM15, VWA2, NTNG2, S100A8, COL5A1, PTPRD, PCDHA5, PLEKHA7, CD1D, TAOK2, HABP2, ADA, VWF, SELP, MAEA, SELE, CD22, SCN1B, BMP10, MSN, EPCAM, TIAM1, EMILIN2, DSG4, CBLL1, ITGB4, RPSA, AOC3, CCR8, CDSN, AMBP, CLDN16, CLDN5, PIP5K1A, PCDHA6, NID1, SIGLEC9, PCDHA11, TJP3, SORBS3, CLDN9, ITGB3, PCDHB15, SPAM1, TROAP, EPHA8, ADAM12, CLSTN3, KIRREL1, PCDHGA4, EGFL6, FBLN7, ACHE, SIGLEC6, PCDHGB1, JAM2, ENTPD1, NT5E, CCR1, PIK3R1, DLG2, DCHS2, S100A9, CDH18, ESAM, SIGLEC16, ITGA3, PKD1, MYPN, ZAN, CD9, PCDHGA5, KIRREL3, HPSE

Column: mmc2.xlsx-Sheet1-Unnamed_45; mmc2.xlsx-Sheet5-Unnamed_3
Genes (1068): CSF3R, SACK1D, CER1, IRS2, CORO6, TAFA4, FOXN1, PSG2, PLXNA1, FMNL1, TTLL3, RRAS2, QRICH2, MAP2K1, NARS1, NODAL, CABS1, SRPX2, MADCAM1, SLIT3, PARP9, BTG1, APOA1, ENAH, SOX17, STON1, GPC2, GPC6, CFAP54, PLAU, GRB10, GPM6A, SKI, PRSS55, TNR, CXCL16, FYN, SHTN1, ARHGEF16, MEIG1, APOB, SIX3, MMP12, CFAP65, BCR, MISP, LRP12, DNAH10, OGDH, DCC, GPLD1, MYO18A, CCN3, SRGAP2C, PTK2, CALCA, ASPM, GK2, PEX7, DNAH9, PLET1, CEP85, NR2F2, CTSG, CTNNA2, BAMBI, ACAP3, TEKT5, WNT11, TRPM4, CDC42, CFAP69, SPAG6, ABI1, CFAP52, S1PR1, ETS1, CX3CL1, SEMA6B, PTK2B, GJA1, TNFAIP3, PODXL, SDCBP, GPC5, DNAJA1, CYP1B1, DNAAF2, CELF3, TTLL8, TSPO, MARK1, WNT7A, POTEF, L1CAM, CCL15, AKAP4, NTN4, CELSR1, ACTB, RAB1A, CEACAM1, IL1B, CDH5, SLIT1, ADORA1, FGF8, CCL16, ROR2, VTN, S100A9, FGFR1, SELENOK, SLC9B1, EPHA4, BIN3, RHBDF1, DIXDC1, P2RY1, ITGA5, WWC2, CDC42BPB, FOXG1, CELSR2, BSG, LAMB1, ITGB4, IL12A, CXCL1, PTPN11, PTPRC, KDR, ITGB6, VDAC3, MNMIP1, FAP, PRSS3, ENG, CCL8, OLIG3, RPL13A, NEDD9, NOX1, KIT, PPIB, BARHL1, PDPK1, SMO, ITGA6, FOXB1, ITGB3, NCKAP1, RPS19, DEFB104A, SCRIB, LHX1, DISC1, ERBB4, CFAP221, ASTN2, CLN3, IRAK4, IFT81, PLTP, BDKRB1, BRAT1, YES1, EDNRA, ZMIZ1, CFAP157, CD151, TBX5, LOX, CARMIL1, NCK1, SEMA3D, NTN1, NOS3, NRP1, BAX, TRIM46, ITGAV, FOLR1, CRTAM, KANK1, TESK1, PKN1, RAC1, WDR47, LIMA1, EFCAB9, PLEC, PDGFRB, SLC22A14, DNAH8, PIP5K1C, MBOAT7, NOSTRIN, PRPF40A, CXCL11, NDN, ROPN1B, PIK3R3, TGFBR1, PIK3C2A, CRKL, JAM2, APC2, PPP1R9B, CATSPERZ, CATSPER3, CCR10, PPARD, TLX3, FBXO45, WWC3, OPHN1, TUBGCP2, USP9Y, SELE, JMY, ILK, ITGB8, KANK2, DDIT3, NKX2-1, ROPN1L, PPBP, PLXND1, ATP1A4, ACTBL2, DRD1, VAV3, EPHA3, PIK3CG, RET, SLC9A1, CCDC88A, PLCG1, GAPDHS, ACTG1, HMGB2, MESP1, XCL2, SRP54, CXCL12, GPC1, TNF, AQP1, NDEL1, DRC4, CARMIL2, RERE, SLC9C1, CXCL2, DEPDC1B, DPCD, FSTL1, ADGRA2, TMEM232, MAP1B, VANGL2, DAB1, DNAH2, SEMA3C, STAT5B, CDK5R1, CCL11, TNFAIP1, H2BC1, GLI3, MST1R, PIK3CD, NPHP4, KCTD13, KRT16, THBS4, DEFB130B, KRT2, MEGF10, IGSF8, XG, PROX1, SYK, CCN1, LRP8, RAPGEF2, BIN2, PAK4, VEGFC, SEMA4C, RSPH4A, MNS1, HCK, ARID5B, FOXE1, SPN, ACTR3, DNAAF11, HMGB1, CRK, CD2AP, TREM1, CXCL3, CUL3, LYN, CATSPER1, POPDC1, ENKUR, DOCK8, DNAH7, MAPRE1, USP45, EGFR, DST, NEO1, UNK, TBX20, BCL2, ITGB1BP1, ITGA7, TNFSF11, FLRT3, CTNNA3, FAT2, PREX1, C5, SGPL1, DAB2IP, PPIA, EPB41L5, CSF1, XCL1, ABI2, ZFAND5, RELN, IL10, KNSTRN, PRKCD, CCL20, CCL27, PLXNA3, LRP5, TEKT2, EPHB3, PEX5, SCG2, PKN2, RAB13, RHOA, ID1, CCR1, PAXIP1, INPP5B, ICAM1, DNER, PDPN, SPEM3, NCKAP1L, SCN11A, ADAM17, OR51E2, NANOS1, PTPRK, CORO1B, HOXA5, CORO7, TBX21, PXN, PBXIP1, SSTR4, SH3BP1, ADD2, AKIRIN1, ODAD3, INSM1, FMNL2, APBB2, CFAP45, EPX, HSP90AA1, FOLR2, DRC2, TUBA1A, NHERF1, CCR3, DNAH6, KLC3, IGFBP6, DZIP1, MMP14, CCR5, SEMA3E, WDR1, JAML, NDNF, SEMA3F, GATA2, POFUT3, MSN, GFRA1, SIRPA, NME8, DSTN, PF4V1, DPEP1, TBX1, SEMA4G, SLIT2, SMAD4, FEZF2, NINJ1, F2RL1, SEMA6C, APCDD1, EMILIN1, CCRL2, PECAM1, CD99L2, TMEM18, DBH, TOP2B, CXCR1, DCDC2, LIMD1, ADGRE2, ATP5F1B, KIAA0319L, SCARB1, RIC8A, DRC9, PDCD10, THBS1, PAK5, TBC1D21, CXCL5, POU4F1, FEZF1, ARC, PDILT, S100P, FUT4, GATA3, GPR183, SYNE2, SFTPD, ITGB2, JAGN1, EPHB4, GBA1, SELL, AXL, TWIST1, MDGA1, LPXN, ATP1B2, CYP7B1, TRIM55, SMCP, APC, VAV2, FLT1, MARK2, ABHD2, FOXC1, SNAI2, BBS2, PDGFB, LYST, SOX18, SYDE2, IL12B, ABCC1, ANLN, S100A2, PAFAH1B1, CHL1, DRC7, CCL7, NKX2-3, TMEM201, CD34, VAV1, DNAH5, NR4A2, PTP4A3, CXCR5, SEMA6D, SLIRP, MACIR, DCLK1, ADTRP, CLRN1, PODXL2, CH25H, CATSPERT, ACVR1, RADIL, SEMA3A, RHOG, PRKX, NFATC2, RAC3, CTTN, CSPG4, FSCN2, CCR2, CCL19, CFAP46, SAA1, SIX4, PTPRF, CATSPER4, MMP9, EFS, FMN2, GPX1, GFRA3, TNFSF14, PIK3C2B, ELMO3, PHACTR4, LPAR1, PLEKHG5, SRGAP2, CXCR3, COL5A1, PIK3CA, CRIPTO, CORO1A, DDX4, PLXNB1, DEFB110, PRICKLE1, TPBG, LAMC1, DDIT4, RHOC, CXADR, TOR1A, AZU1, PRKCQ, TRPM2, FUT7, TCP11L2, DRD2, POU3F3, ASCL1, ASTN1, ALKBH1, AGTR1, PAX6, CLEC14A, PML, VCAM1, CCBE1, APELA, ANG, PEAK1, ABL1, PRAG1, AIMP1, GBF1, ARF4, SEMA4A, KITLG, SOX8, EFNB1, SIX1, SRC, MATN2, HBEGF, SPDL1, ERRFI1, PIKFYVE, NEUROD4, WNK1, PKN3, DMRT1, CAP1, SEMA4F, DNAAF4, TEKT4, LDHC, GREM1, CEP128, STAT1, TNFSF12, USP9X, NHLH2, IQGAP1, NRTN, VSTM4, JAM3, CXCL10, DNHD1, LBP, ARX, FGF2, POMGNT2, DEFB103A, TPGS1, HEXB, ITGA11, ATOH1, TSSK4, VIL1, MERTK, ENPP2, TNP1, FUT8, EPHB2, CCL17, CCL5, HTR2B, LARGE1, CFAP44, CCR7, SEMA7A, ASH1L, LRRK2, CCR6, EFHC1, CD300H, TTC12, SPMIP10, PRSS37, PRKG1, ROBO1, GPC3, SUN1, NOTCH1, EOMES, CFAP251, SBDS, FAT1, SLC12A2, S100A12, ONECUT2, CEP85L, PTPRO, ADGRG1, KIAA0319, PROP1, NF1, ARMC12, CKLF, CD24, CEP131, SEMA5A, PRM3, TGFBR3, C5AR1, PF4, ABI3, EPHA2, UBE2B, ARSB, RHOF, SPEM1, SPATA13, CCL18, DGKZ, ITGAL, CD177, PHB2, CFAP97D1, PARVA, PIK3CB, P2RY12, ASB2, JUP, CCR9, KIRREL3, CCL2, LGALS8, PTEN, DEFA1, CCL23, DNAH3, IER2, DOCK5, PIK3C2G, NUP85, ITGA4, AVL9, CNR2, ARL13B, SEMA6A, PAK1, CDC42BPA, FGFR4, TUBB2B, PTK7, DNAH11, CTNNA1, BCAR1, VAX1, PDLIM1, STARD13, DNAI1, SDC4, ALOX5, VPS13A, FSCN1, DPP4, XCR1, SH3KBP1, CDH2, PDGFRA, FER, ACVRL1, CASS4, MDK, DOCK2, CD248, SORD, CX3CR1, PRKCZ, INTS13, BBS4, RTN4, SDC1, CHGA, ITGA2, ACKR2, LOXL2, PLXNA2, GAS6, GPR15, ISL1, COL3A1, RRAS, SPAG16, SH3RF1, ELMO1, SOX1, SLC9B2, ZEB2, NR4A1, TTLL1, CCR4, CARMIL3, CCL28, LIMCH1, ANKS1A, TNS1, CD47, CCDC141, CCL4L1, DYNC2H1, ITGA3, SYDE1, CCL14, LAMTOR2, DNAH1, ACKR4, DNAI3, GDNF, GBX2, LAMA5, DNAAF6, ITGA9, CCK, SUN2, ARMC2, ATP2B4, ASAP3, CCDC38, RSPH9, LCP1, ZRANB1, EGR3, PFN4, IL17RC, ANXA1, SEMA3B, MIXL1, SETD2, LRATD1, SPEF1, RPS6KB1, DEFB114, DAAM2, NAV1, SHROOM2, PLEKHO1, CTNNB1, DEFB130A, CCN2, SORL1, HIF1A, PHOX2B, EXT1, NEURL1, PTK6, RNH1, ADA, CCL24, FERMT1, CCL22, POTEI, AJUBA, SPEF2, TMIGD1, EPHB1, OVOL2, NRG3, NCK2, WASF2, PGK2, CDH13, CDK1, FGF13, DOCK1, FSCN3, PIP5K1A, CFAP47, SEMA4D, POTEJ, NDRG4, SATB2, SEPTIN4, TYRO3, TEKT1, B4GALT1, SLC22A16, NLRP12, GARIN2, MYH9, ARPC2, HAND2, GPR15LG, DRGX, ITGB5, PLAT, GDF6, WWC1, RND2, CXCL14, PTN, CCDC39, EDN1, PLA2G3, SCYL3, MET, FMNL3, IL17RA, CCKAR, AAMP, ING2, ELANE, CCL4, IQUB, DOCK4, CCL13, ITGB1, CXCL9, TGFBR3L, FLNA, ROCK1, NTRK2, PIK3R1, SOX10, YWHAE, ITGB7, ADCY3, CCDC40, CXCL17, STRIP2, IL17A, BRK1, SPNS2, PRTN3, PLXNB3, SEPTIN14, SNAI1, LEP, SDCCAG8, DRC5, AKT1, GIPC1, ADAMTS12, NDE1, ITGA1, CCL25, CXCR4, TAOK2, NRCAM, POTEE, CCL26, TIAM1, EDNRB, CDK5R2, PDE4B, CDKL5, EFNB2, GOLPH3, ARTN, SLAMF1, CXCL6, SHH, CFAP43, CEND1, PITX2, MCOLN2, EPS8, TNFRSF11A, RFX3, SRF, NRP2, HGF, PRKCI, FSIP2, TGFB2, RABGEF1, CATSPERD, FAT3, DNAH14, ELMO2, S100A8, CDK5, MRTFA, ACTL9, CD63, HES1, SELP, CNN2, EDN3, RSPH6A, GAB1, ARHGEF5, SEMA3G, BARHL2, ENPEP, ARPC3, CCL1, HTR6, TEKT3, CCL3L1, DEFB4A, FFAR2, AUTS2, ITGBL1, LEF1, LRG1, FKRP, IL6, CDH11, F11R, TTLL9, IL16, DNAH17, WNT5A, MIA3, POU3F2, MEF2C, GP2, LZTFL1, TEX101, GPC4, ARHGAP35, DCX, CD44, PLA2G1B, HOXB9, SELPLG, TMEFF2, VEGFA, EMP2, RND3, CATSPERE, CORO1C, GRAPL, SDC3, MMRN2, BCL11B, ARRB2, MSTN, CXCR6, BMERB1, EPHA8, CCL3, HSD3B7, LTB4R2, CCR8, STRBP, ADGRL3, PHLDB2, FCER1G, TTBK2, PEX13, PTPRB, ROPN1, AMOTL1, EMX2, ADAM8, CCL21, TTC21A, EVX1, BCL6, BBS1, RND1, PCM1, HOATZ, SLAMF8, CD99, PHACTR1, ELP3, NET1, DNALI1, CRB2, EFNA1, DDR1, RASGEF1A, UMOD, FN1, ARHGAP5, SEMA5B, PALLD, MYO1G, ARPC5L, CXCL8, AMOT, SH2B1, CXCL13, LHX6, WDPCP, CD9, DRC1, CFAP206, RHOD, ONECUT1, ARHGAP24, SEMA4B, SOS1, DEFB109B, MSX2, ATN1, PSEN1, LGALS3, FOXJ1, CXCR2, TMF1, SDC2, ARPC5, MEGF8, ACKR3, PLG, MSMP, DCHS1, ZAP70, ADAM9, IL6R, GCNT1, MMP2, GSK3A, CFAP58, CATSPER2, USP33, CENPV, EDN2, FZD3, LCK, NR2E1, AMOTL2, SPOCK1, SIX2

Column: mmc2.xlsx-Sheet1-Unnamed_46; mmc2.xlsx-Sheet5-Unnamed_4
Genes (1082): FGF10, TRAF4, BCL11B, STK17B, CHAC1, TCHP, BCL2, TNFRSF1B, NANOS3, CSRNP2, CSRNP1, CASP3, EDA2R, COL4A3, GSK3A, UBE2D3, TOPAZ1, TMBIM4, MITF, PIK3CA, HIPK1, KCNJ8, FHIT, BCL2A1, NGB, FOXO3, CAV1, FNIP2, SEMA6A, MAPK1, APP, ANGPT1, KCNQ3, CASP12, ZBP1, TREM2, NOL3, DNASE2B, WNT7A, ITPK1, PLK3, NES, LGALS13, NUPR1, STK17A, FAM3B, LIPN, DHX9, ERRFI1, S100A14, PAX3, NME6, PARP1, BIK, SEPTIN4, ZEB2, SHC4, EVA1A, TMEM79, MSX1, GSK3B, PRKD1, EBF4, BEX3, CTNNA1, GRIK2, IL6R, RTKN, BAX, DDX3X, NKG7, HTATIP2, IL1A, RABEP1, PDCD2L, TP53AIP1, MKNK2, ESPL1, NDUFS1, ALDH1A3, ZPR1, ADNP, PPP1R13B, AIM2, DNM1L, THRB, DDX47, ITGAV, PRAME, WNT4, HIPK2, ACIN1, SLC25A6, ZNF385A, MEFV, DNAAF10, IFI27L1, HIPK3, PIM1, ALOX15B, BLOC1S2, PTK2B, CDKN1A, TRIAP1, OGT, KMT2A, ITGB3BP, MZB1, ERCC2, DNASE1L3, KIT, MTOR, KCNJ11, INCA1, IL17A, IKBKE, C19orf12, SIK1, ADAMTS20, SGMS1, CAPN10, RALB, CAMK2A, PGAM5, PRKCA, IFI27, RACK1, ATG5, HTRA2, NDP, ELL3, SNCA, METTL21C, BNIPL, FGFR3, ROBO2, AEN, NCSTN, PYGL, BIRC5, KLK5, TGFBR1, ATOH1, IL33, NLRP1, BIRC2, KRAS, DAPL1, PSEN1, FNIP1, UNC5C, TRAF3, PIK3R1, ERBB3, CHEK2, PKN1, ATG9A, ARF6, STK4, MYC, NFKBIA, TMF1, FXR1, JAG2, PRUNE2, LIPA, AXIN1, TEX11, DLC1, RAPSN, GCLM, RPS3, PLSCR1, CIDEA, UNC5D, ADORA2A, RHOT2, SIAH1, HIP1, STK25, GLRX2, CUL2, IL6, MAP3K9, CEACAM5, NTRK1, BCL2L2, STK3, BMP4, DDIAS, WNT5A, RNF186, DAPK3, BRCA1, SYCP2, TBX1, CIB1, MTFP1, AGTR2, ADAM15, ADRA1A, FGF21, TNFRSF11B, NAIF1, GADD45A, SLIT3, BTC, BCLAF1, SLIT2, DNASE1, MX1, P2RX1, BAG3, TRIB3, IKBKG, NAE1, TM2D1, CRH, RBM10, PDPK1, IPMK, VDAC1, BEX2, VDAC2, DDIT3, APLP1, HMOX1, ACAA2, FOXL2, STAMBP, RARB, NTN1, BTK, PRKCE, ARHGEF6, XBP1, PAK6, PIM3, RASSF5, IRF1, TPX2, PDCD6IP, BLID, RNF144B, PAK2, FASLG, LTA, BMP7, PPARD, CASP14, DELE1, NR2E1, HNF1B, CCAR2, TFAP2B, MDM2, PRICKLE1, TNFRSF10C, ACVR1C, BRCA2, CYLD, SLC5A11, SPIN2B, IFI16, LIPM, KANK2, MYDGF, PDCD7, APIP, GAS6, RIPK2, CASP1, CDK11A, GBA1, ITPR1, DEDD, NME3, PDIA3, SGPL1, CYCS, PKN2, FZD5, DEDD2, EYA1, CECR2, BCL3, KIFAP3, PDCD10, CEBPB, BCL2L14, XKR9, PCGF2, HCAR2, MAPK14, CIDEC, COMP, DAP3, BCL2L15, MFF, SIAH2, GDF6, FAS, PDE6B, CASP7, BARHL1, LIG4, PPP1R15A, DRAM1, KDELR1, FAF1, G0S2, EGLN3, UNC5B, DMPK, MMP9, AHR, NGF, NOTCH1, DAB2, CDK11B, RAD21, MECOM, ADORA1, PPID, PLEKHF1, DOCK1, LCN2, BMF, EMP2, EXOC5, COL2A1, PDCD6, CLPTM1L, MAP2K7, NBN, AIMP2, STEAP3, CLU, TMEM219, PPP2CB, RPS27L, CD5, TUBA1A, PDE3A, USP17L2, ZFAND6, DAD1, RPS6KB1, EPHA7, ABL1, KRT8, CKAP2, IL2, TRAF2, SH3KBP1, CHI3L1, TNFAIP3, NINJ1, POU4F3, ZNF443, PPIA, AKAP1, ATG3, SNAI2, BUB1B, RHOB, GSDMA, SSTR3, DNAJC5, FAIM, ITCH, LGALS16, TRIM69, QRICH1, DAP, KREMEN1, EDAR, EPO, KIF1B, PLSCR3, UMOD, CTNNB1, ADAMTSL4, PTH, CD14, HRK, S100A8, TNFSF14, ZNF622, AKT1, SFRP2, NUDT2, NLRP12, NLRP9, TMEM14A, TRAF1, GZMH, AIMP1, SUDS3, HSPD1, NUAK2, ING4, PPIF, CRYAB, SRA1, PPP2R1B, NR3C1, CIT, EMP3, SGK1, TP53BP2, BNIP3, XKR4, ATG4D, INHBA, PDK1, GAS2, THEM4, XKR7, PHLDA2, SMO, PIK3CG, TNFRSF9, BAP1, PDCD4, TAF6, BMPR2, DPF1, DICER1, CD27, OPA1, NKX2-5, NKX3-1, TRPM7, CARD14, GAPDH, IFI27L2, TRADD, TNFRSF11A, SGPP1, YAP1, CNTFR, ZNF212, TCIM, IL2RA, MAGEH1, ELANE, MAP2K4, PRKCB, CUL4A, MAP3K7, MLLT11, HINT2, ASAH2, KRT18, NSG1, ADARB1, TNFSF12, PHLDA1, SENP1, EFNA5, DDIT4, BNIP1, ERBB4, SOD2, SMNDC1, LEF1, DNASE2, SST, SMAD4, PML, DAXX, DFFB, SH3GLB1, XAF1, PPARGC1A, CEACAM6, SIX1, BCAP29, TRIM21, TNIP2, MAPK3, PALB2, STXBP1, CASP8AP2, BAG6, E2F2, PERP, TMEM117, JTB, TMEM238L, ZDHHC16, PHLDA3, CASP2, HIC1, SPN, BCL2L13, PTRH2, TCTN3, TNFRSF19, PTGER3, PDCD2, IER3, HSP90AA1, SPATA2, BRAF, FOXC2, TGFB2, EMP1, TNFRSF10D, RIPK1, AXL, SHF, DDX41, TAOK2, CAPN3, DAPK2, SHARPIN, ATCAY, GZMB, ELMO2, CXCR4, C1D, BMI1, TNFRSF18, PPP1R13L, CASP4, TMEM109, KDM4A, GULP1, CIAPIN1, INPP5D, HOXA13, MAEL, TMEM258, BABAM2, UBE2B, CADM1, CHEK1, NPTX1, DYNLL1, SNCB, TNFRSF6B, NR4A1, ATF4, ALKBH7, CUL5, NPR2, NOTCH2, CRADD, OPTN, AKTIP, PAK1, API5, SCN2A, GPAM, WNT11, FEM1B, PHLPP1, CSNK2A2, ANXA6, HMGB2, BNIP3L, PIGT, USP17L3, BCL10, FBXO10, NLRC4, VPS35, MAL, BRMS1, PPM1K, RHBDD1, FAM162A, WWOX, SLC25A4, NR4A2, CLC, CASP10, EDNRA, TOPORS, UNC5A, RRP8, CDKN2D, NOD1, CYFIP2, STK24, RYR2, EI24, TNFRSF4, SRGN, RB1CC1, BIRC7, POU4F2, FAIM2, NLRP6, IL1B, GATA1, BAG1, RFK, CUL1, DNAJC10, PPM1F, FATE1, CIDEB, FAM32A, GNGT1, APAF1, MYOCD, CERS3, NLRP2, LTBR, ING5, ACVR1B, SLTM, TAF10, CTSC, RTL10, CDKN1B, LGALS14, CD28, RPS6KA2, C1QBP, MSH2, THBS1, PRF1, APBB1, PDK2, DNMT3A, ZMAT3, CDK1, GADD45B, TRAF7, NHLH2, BAK1, BOK, GZMM, GSDMD, TIGAR, RRP1B, MAP2K6, STPG1, AKT2, GLI3, PAK4, PMAIP1, DRAXIN, DCC, NCKAP1, PSMD10, BLCAP, ETV6, UBE4B, TRPC5, SPG11, PANO1, KAT5, SAV1, ADAR, CTSL, DAB2IP, PPP2CA, BRAT1, MRPL41, XKR8, EPB41L3, TMEM102, SHB, CDK5, CLN8, BIRC3, TNF, CD24, RRAGC, GADD45G, DNAJA3, PJVK, ERCC6, HAND2, MYBBP1A, CDIP1, TP53INP1, DIDO1, ATF2, KLF11, ATP2A1, SLFN12, LGALS12, EMC4, CD3E, PTEN, CHMP3, USP47, CYP1B1, PRKDC, FGFR2, FZD9, RTN4, RTN3, NF1, POU4F1, GSDMB, CTSS, IL24, STAT5B, MOAP1, TP63, TNFRSF10A, PAK5, GABARAP, SLC5A8, IVNS1ABP, CD70, CRIP1, PKM, AARS1, SLC1A1, SCRIB, CCN1, PTPRH, FOXC1, SLK, TIA1, GHITM, RNF34, FGF8, JMY, BCL7C, CASP8, PMP22, EYA2, TGFB1, CTTN, SIRT1, HTT, MAPK9, RFFL, RNF183, SELENOK, HIF3A, MRPS30, UBE2Z, MCL1, TOP2A, GPX1, HELLS, FASTKD2, LALBA, CX3CL1, TRAIP, ZC3H8, CUL3, PDCD1, AIFM3, SPI1, ZC3H12A, SULF1, LGALS1, C3orf38, IFI6, JADE1, SFRP1, SPG7, CSRNP3, GML, SFN, TNFRSF1A, SOX9, PCSK9, MLH1, NKX2-6, RHOT1, CTSK, BDKRB2, DPP8, PARP2, GGCT, RNF216, PSME3, CDCA7, TNFRSF10B, GRAMD4, STK11, CD38, ERN1, TNFAIP1, RNF152, RYBP, TIMM50, TMBIM6, POLB, EBAG9, TNFAIP8, ERN2, TNFSF10, ARL6IP1, HTRA4, CARD8, RB1, SQSTM1, AIFM1, MIEN1, SLC40A1, GSDME, DYRK2, HEY2, BFAR, RHOA, S100A9, ROCK1, CORO1A, EP300, MLKL, TICAM1, MEF2D, DPF2, BID, NLRP3, LOC122513141, TBX2, MADD, GSDMC, MSX2, CFLAR, INHBB, CD248, HTRA1, IFT57, KRT20, DFFA, NGFR, E2F1, SYCE3, FKBP8, BECN1, CTSV, SNW1, PRODH, PDCL3, IFNG, EXOG, RASSF7, CASP6, SIX3, GPR65, TCIRG1, BRSK2, BCL2L12, BCL7B, ITPRIP, NEFL, TOX3, DLX1, PACS2, ERO1A, KLLN, IL10, ATAD5, LHX3, MAP3K20, DDB1, G2E3, TYRO3, FADD, PDX1, BNIP2, CSNK2A1, ATG9B, MSH6, THOC1, DIABLO, FAP, USP17L1, CHIA, AIFM2, SMAD3, TOP1, TNFRSF12A, ARL6IP5, BMX, PLEKHO2, ITGB2, CYP26B1, MAP1S, CASP5, NOA1, PRDX2, IL7, LIPK, TP73, IFNA2, MARCKS, LAMP1, HK2, SLC75A1, PPP2R1A, RELT, USP28, CASP9, TLR3, MEGF10, LMBR1L, MCM2, CCAR1, VDR, RNF130, NPC1, DAPK1, TFDP1, TRAF5, AURKA, C6orf120, USP53, VIL1, TMEM214, PLAGL1, FOSL2, RARG, ZDHHC3, EIF4G2, YARS1, RRAGA, MINDY3, SFRP5, TSC2, BAD, GPER1, FGF4, PLCG2, NOX1, PROP1, DUX4, KITLG, ELMO1, ATN1, USP17L5, IAPP, ERCC3, RBM5, PTGIS, CXCR3, SHISA5, FLCN, MYD88, ZFP36L1, YBX3, NEK6, PYCARD, XKR6, RMDN3, MUL1, OXR1, TP53, XIAP, IFIT2, PPP2R2B, CFDP1, NISCH, CRKL, AIPL1, CGB7, THOC6, LRP5, PDCD5, AVEN, P2RX4, PRKCD, GRK5, IL19, BCL2L11, NFKB1, TAX1BP1, FIS1, MAP3K5, PIM2, PEA15, HINT1, ATP2A3, LHX4, NOC2L, LGALS7, DIO3, MAGI3, TRAF3IP2, UXT, DDX5, ELK1, TMTC4, COLEC11, DRAM2, TRIM39, MAP3K10, PAEP, TAOK1, CGB3, TNFRSF21, IRF3, RAF1, KCNIP3, GZMA, ATM, MEF2A, GSKIP, PRELID1, MELK, PIDD1, COA8, DPP9, P2RX7, STK26, CD2, EAF2, SORT1, CTSH, CDK5RAP3, RAD9A, TNFRSF14, ANGPTL4, HRAS, ENDOG, TNFRSF25, SHH, MEF2C, AHCYL1, RNF41, MTCH1, NFATC4, BBC3, BUB1, BCAP31, CARD6, ADA, MFN2, NFKBIZ, ZBTB16, CITED1, ZNF385B, NOX5, RASSF6, TFPT, PUF60, SNCAIP, FASTK, SIVA1, BCL2L1, PAWR, JAK2, SKIL, IGFBP3, NAIP, FOXO1, RRN3, BIRC6, PTPRC, CD5L, ECSCR, BCL2L10, ZSWIM2, HIF1A, TRIM35, NDUFA13, SOD1, SYNGAP1, IL12A, CAAP1, TLR2, ZMPSTE24, GSN, CHST11, TGFBR2, USP17L24, ELMO3, PEG10, AREL1, PEG3, TIAL1, EPHA2, CD47, RIPK3, XKR5, GDF5, VPS54
